Paper: PMC9985842
Source: Rummagene, which extracts columns of genes from supplementary tables. Genes are given as human symbols even where the study used another organism, and not in the table's order.

Column: 12933_2023_1774_MOESM4_ESM.xlsx-ObDia_C_DMPs-UCSC_RefGene_Name
Caption: moderate DNA methylation changes across all comparisons (Ob.C, ObDia.C, ObDia.Ob) (Fig. 3A; Additional file **4**)  Additional file 4: Table S3. List and details of the DMPs (FDR<0.05) found in the cross-sectional analyses (Ob.C; ObDia.C; ObDia.Ob)
Genes (26): ALKBH7, ANO4, ANXA5, BARX2, C3, CARTPT, CEP68, COX4I2, DHRS7, EFHB, GRIN2C, IRF6, LRRC3B, MGST3, MRGPRE, NXN, PRSS22, PTPRG, REXO1, SDC3, SLC35F3, SNN, SPICE1, TACR3, TRIM71, USP29

Column: 12933_2023_1774_MOESM4_ESM.xlsx-ObDia_Ob_DMPs-UCSC_RefGene_Name
Genes (21): ANPEP, CSMD2, DRD4, EBF3, FCER2, JAKMIP3, PDILT, POU5F1, PRSS22, ROCK1, RP1, RPRD2, SLC35F3, SLC6A5, TENM4, TRABD2B, XAB2, ZBTB38, ZBTB46, ZNF232, ZNF8

Column: 12933_2023_1774_MOESM5_ESM.xlsx-Ob_C_DMRs-anno_geneID
Caption: methylation analyses at the regional level to discover differentially methylated regions (DMRs; FDR < 0.0**5**)  Additional file 5: Table S4. Lists and details of the DMRs (Sidak-corrected P<0.05) found in the cross-sectional analyses (Ob.C; ObDia.C; ObDia.Ob)
Genes (76): ALKBH7, ALLC, ANKRD33, APP, ATP11A, AURKC, B3GALT4, BNIP3, CLDN9, CREB5, CUEDC1, DDR1, DRD4, EPAS1, EXD3, FCGRT, FOXK2, GFI1, GFRA4, HDAC4, HIF1A, HLA-C, HOXA4, HTR4, IFFO1, IL17C, IL1A, KCNAB2, KIAA0040, LGMN, LRRC15, LY96, MDGA1, MOG, MOV10L1, MTNR1B, MYO7A, NUDT12, OLFML3, OSBPL2, PELI3, PEX14, PLPP2, PPP2R2C, PRDM16, PRKAG2, PTGFRN, PXDN, RPF2, RPH3AL, RPTOR, RYR1, SIPA1L3, SLC12A5, SLC38A4, SLC39A4, SLC5A1, SLC7A5, SLITRK5, SPEG, SVOPL, TACSTD2, TBC1D23, TBCD, TNNT3, TNXB, TRIM7, TTYH1, TUBGCP5, UNC13D, UPK1B, VCAM1, VWA3B, ZFYVE28, ZMYND8, ZNF718

Column: 12933_2023_1774_MOESM5_ESM.xlsx-ObDia_C_DMRs-anno_geneID
Genes (94): ACTR5, ADARB2, ADGRB1, ALKBH7, ANKRD2, ANKRD33, ANO4, APOA5, ARHGAP35, ARRDC1, ASPG, ASTN1, BHMT, BMP4, BNIP3, C15orf40, CABP5, CDX1, CLDN15, COX4I2, CPN1, CRYGN, CSGALNACT1, CYB5R3, DNAH2, DRD4, DSCAM, EBF3, ELFN1, FAT3, FBXO47, FLT4, FMOD, FOXK2, GARNL3, GRP, HDAC4, HLA-DPB1, HLA-DQB1, HLA-DQB2, HOXA4, HOXB9, HTR4, IL1A, IRF6, KANK1, KLHL8, LRATD2, MAN2B1, MATN4, MC4R, MCHR1, MFSD6L, MOV10L1, MRGPRE, MX2, NAPSA, NOS3, NTNG1, NXN, PALLD, PCOLCE2, PGAM2, PLAT, PODNL1, PON1, POU2AF1, PRDM16, PRSS22, PTPRN2, PXDN, RGL3, RGMA, RGS12, RHOJ, RPTOR, S100A10, SLC2A11, SLC35F3, SLC38A11, SLC38A4, SLC39A4, SPEG, SYCP1, TAS1R2, TF, TMEM200C, TRPM8, TTYH1, UNC13D, USP29, VWA7, ZBTB12, ZNF718

Column: 12933_2023_1774_MOESM5_ESM.xlsx-ObDia_Ob_DMRs-anno_geneID
Genes (119): ABTB2, ADARB2, ALLC, ALPL, ANPEP, ARHGAP40, ARHGEF4, ASAP3, AURKC, B4GALNT4, BMP4, BMPER, BRD2, BRDT, CABP5, CACNG2, CALD1, CFAP161, CHRNB1, CNTNAP1, COL20A1, COX4I2, CRTAC1, CUEDC1, CYB5R3, D2HGDH, DISP3, DNAH2, DOC2B, DRD4, DUSP14, DYNC2I1, EBF3, EGFLAM, ELMO3, ENOSF1, EPHA8, EXD3, FAM90A1, FLT4, FMO1, GAD1, GAK, GAL3ST2, GPR39, GSTM5, HAPLN1, HIVEP3, HLA-DQB2, IL17C, KCNG1, KIAA0040, KIF25, KLK15, KRT85, LGALS1, LIN54, LMTK3, LRFN3, MACROH2A1, MFSD6L, MPL, MRGPRE, MX2, MYBPC2, NANOS1, NANOS2, NFIC, NSUN7, NT5C1B, OPCML, PABPC3, PAOX, PEMT, PLCB2, POU6F2, PPP1R13L, PPP2R2C, PRPF6, PRSS21, PRSS22, PTPRN2, RAET1L, RBM46, RBMXL2, REX1BD, RHCG, RPH3A, RUFY1, SH3BP4, SHANK1, SIPA1L3, SLC35F3, SLC38A4, SLC5A1, SMPDL3B, SNAPC2, SNRPN, SORT1, SYCP2L, TACC2, TACSTD2, TBC1D22A, TBC1D23, TENM4, TF, TNFRSF11A, TNXB, TP53INP1, TTC23, UHMK1, USP29, VWA3B, VWA5B1, ZBTB18, ZFYVE28, ZMYND8, ZNF536, ZNF875
